Gene lists read by software from the paper's tables and supplementary files (Rummagene). Names were converted to human gene symbols, whatever the organism studied; row order is not kept.

Genes (9): EP300 WAC RAF1 CHD7 GDF1 SOS2 LZTR1 KMT2D PQBP1
Column: 13039_2023_Article_664.nxml--Gene
Caption: fetuses without NCAs and P/LP CNVs (including 917 fetuses with negative CMA results and **4**)  Pathogenic or likely pathogenic sequence variants identified in the 62 fetuses with CHDsKMT2DWACCHD7RAF1EP300GDF1PQBP1LZTR1SOS2

Paper: PMC10768341
